Paper: PMC7472860 (part 2 of 2)
Source: Rummagene, which extracts columns of genes from supplementary tables. Genes are given as human symbols even where the study used another organism, and not in the table's order.

Column: mmc1.xlsx-Table_B-APOPTOSIS
Caption: Supplementary S1
Genes (161): GSR, ANKH, BNIP3L, CYLD, ADD1, CDKN1A, BCAP31, AVPR1A, BRCA1, PSEN2, CD44, CCNA1, ERBB3, HGF, CCND1, PMAIP1, GUCY2D, EGR3, PRF1, JUN, GSTM1, CTH, EBP, TNF, TNFRSF12A, WEE1, SQSTM1, FASLG, GPX4, GPX3, TAP1, AIFM3, GADD45A, MGMT, SAT1, MADD, CASP1, CFLAR, PAK1, IFITM3, DNAJA1, PLCB2, TXNIP, GSN, LMNA, F2R, SMAD7, ENO2, CD2, PDGFRB, CASP6, DIABLO, GNA15, TIMP1, EREG, CASP8, TNFSF10, PLPPR4, FAS, FEZ1, MCL1, SOD2, SOD1, EMP1, CASP9, BIRC3, CASP2, IFNGR1, IGFBP6, RARA, CASP3, NEFH, RNASEL, SPTAN1, TGFBR3, TIMP3, IL1A, BCL2L2, IER3, CDC25B, CD38, IL1B, CDKN1B, LGALS3, KRT18, CTNNB1, DAP3, VDAC2, TSPO, RETSAT, DAP, LUM, NEDD9, TOP2A, SATB1, HMGB2, SC5D, BAX, PPP3R1, IGF2R, GADD45B, HMOX1, IL6, ROCK1, PSEN1, DPYD, CASP7, BTG2, HSPB1, PEA15, TIMP2, BMP2, BGN, IL18, XIAP, PDCD4, APP, BCL10, BCL2L1, IFNB1, F2, CASP4, BCL2L10, ATF3, GCH1, ETF1, DDIT3, DCN, PPP2R5B, CLU, FDXR, CCND2, PLAT, RELA, BID, PTK2, CD69, CDK2, TGFB2, H1-0, BCL2L11, DFFA, DNAJC3, IRF1, BIK, BTG3, ANXA1, RHOB, CREBBP, MMP2, BMF, RHOT2, ISG20, ERBB2, GPX1, LEF1, CAV1, DNM1L, PPT1, CD14, SLC20A1

Column: mmc1.xlsx-Table_B-APOPTOSIS_GPM
Caption: Supplementary S1
Genes (29): TNFSF10, FASLG, TAP1, F2R, CD69, IRF1, CASP8, CD2, IL18, SATB1, TNF, CYLD, BIRC3, CASP7, FAS, GCH1, CD38, DPYD, HMGB2, ANXA1, CD14, CASP3, IFITM3, CDKN1B, SOD2, XIAP, H1-0, MCL1, IFNGR1

Column: mmc1.xlsx-Table_B-APOPTOSIS_combined
Caption: Supplementary S1
Genes (33): H1-0, CYLD, HMGB2, IFITM3, TNF, PSEN2, RETSAT, XIAP, IRF1, CTH, GCH1, CASP3, CD38, FAS, IFNGR1, SOD2, BIRC3, SATB1, CD14, TNFSF10, F2R, FASLG, TAP1, CD2, CDKN1B, AVPR1A, ANXA1, CD69, IL18, CASP7, DPYD, MCL1, CASP8

Column: mmc1.xlsx-Table_B-CELL_CYCLE
Caption: Supplementary S1
Genes (124): RBL1, ORC1, SMAD4, HDAC1, ANAPC5, CDKN1B, SKP2, TTK, CUL1, TFDP2, MAD2L2, CDC25B, BUB1B, SFN, ORC2, RBX1, PTTG1, CCNB1, YWHAG, PTTG2, CCNB3, CDKN1C, MYC, TGFB3, BUB1, ANAPC4, ORC3, RAD21, ANAPC11, CCND2, ORC5, SMC1A, CREBBP, GADD45B, PKMYT1, SMC1B, E2F1, FZR1, CCNA1, CDC14A, CDKN2C, ATR, YWHAE, CDKN1A, RBL2, ZBTB17, WEE2, MCM3, YWHAH, STAG1, DBF4, E2F5, WEE1, HDAC2, CCNB2, CDC26, CDK1, MDM2, CDC7, CDK2, BUB3, PCNA, CDK4, YWHAQ, SKP1, CCNE2, TFDP1, ANAPC2, E2F2, CCNE1, ESPL1, TP53, PLK1, YWHAZ, CHEK1, CDC16, CDKN2B, GADD45A, RB1, MCM7, MCM2, ABL1, ANAPC7, CDC6, CDC25C, TGFB2, CDC25A, CDC14B, SMAD2, E2F4, ORC6, PRKDC, EP300, TGFB1, CDKN2A, SMAD3, CDC23, GSK3B, CCND3, CDK7, CDC27, MCM4, CDK6, ORC4, MAD2L1, MCM5, CCND1, E2F3, ANAPC1, YWHAB, CDC45, SMC3, CCNH, CHEK2, MCM6, CDC20, ANAPC13, ANAPC10, MAD1L1, ATM, CDKN2D, CCNA2, GADD45G, STAG2

Column: mmc1.xlsx-Table_B-CELL_CYCLE_BPM
Caption: Supplementary S1
Genes (17): CCNA2, SFN, ORC1, CCNB2, CCNE1, SKP2, PTTG1, CDC6, BUB1B, E2F3, PKMYT1, CDC25C, CDC20, BUB1, CDC25A, ESPL1, PLK1

Column: mmc1.xlsx-Table_B-CELL_CYCLE_combined
Caption: Supplementary S1
Genes (21): PLK1, CCNB2, CDC25C, PTTG1, CCNA2, ESPL1, CDC6, CDC25A, CDC20, SKP2, ANAPC4, ORC1, CDKN1B, SFN, E2F3, PKMYT1, BUB1, STAG2, RBL2, CCNE1, BUB1B

Column: mmc1.xlsx-Table_B-HIPPO
Caption: Supplementary S1
Genes (20): AMOTL1, STK3, YAP1, LATS2, WWTR1, LATS1, TJP1, MOB1B, STK4, WWC1, YWHAB, AMOTL2, MOB1A, AMOT, CASP3, TJP2, SAV1, YWHAE, DVL2, NPHP4

Column: mmc1.xlsx-Table_B-MYC
Caption: Supplementary S1
Genes (25): KAT5, PPP2CA, PAK2, TAF10, SKP2, MAX, GSK3B, PML, SUPT7L, TRRAP, RUVBL2, MYC, TAF12, PPP2R5A, ACTL6A, AXIN1, RUVBL1, KAT2A, TAF9, HBP1, ZBTB17, CDKN2A, SUPT3H, PIN1, FBXW7

Column: mmc1.xlsx-Table_B-NOTCH
Caption: Supplementary S1
Genes (47): DTX4, KAT2A, KAT2B, DTX1, DLL1, MFNG, NCOR2, CTBP1, NOTCH1, PTCRA, JAG1, HDAC1, RBPJ, DVL2, HES1, DLL4, DTX3, DLL3, DVL3, HDAC2, ADAM17, HES5, MAML2, LFNG, CREBBP, NOTCH3, MAML1, CIRSR, NOTCH2, CTBP2, RFNG, SNW1, PSEN1, NUMB, PSENEN, PSEN2, EP300, NCSTN, MAML3, APH1A, DVL1, NUMBL, DTX3L, JAG2, DTX2, NOTCH4, RBPJL

Column: mmc1.xlsx-Table_B-NOTCH_combined
Caption: Supplementary S1
Genes (7): CIRSR, JAG2, DLL3, PSEN2, DTX3L, NOTCH3, MFNG

Column: mmc1.xlsx-Table_B-NRF2
Caption: Supplementary S1
Genes (431): DEFB119, CYLC2, RAB15, SRI, CRTAP, ALB, STXBP5L, CYP4F2, MGST1, UGT1A9, CYP4F3, TKT, BCAT1, ACTL8, SNTG1, CYP4F12, ICMT, FZD7, PRR5, ZC3H12D, FECH, OSCAR, HSPB3, SMAD9, TLR4, DRD5, SLC7A11, GSTA2, IMPACT, ALDH3A1, MYL2, FGA, BRINP3, FTL, SFN, STC2, ADGRE3, CIMAP1C, PRSS53, PRR5-ARHGAP8, PTPRZ1, AKR1B15, SQSTM1, ABCB6, HIGD1B, CPLX1, TNFRSF11B, PHGDH, ACP7, GLA, DMD, MMP7, AGT, IGFBP3, BCAN, PEG3, FERMT1, GPNMB, GCLM, ORC1, SUB1, BRIP1, RHEX, GPR135, ZNF135, DHFR, EMP2, RAB42, NINJ2, CXCL12, PPIF, RIMKLA, UGT1A7, FXYD7, ADAMTS12, UGT1A5, CDKN2B, CDC45, GPR174, HYDIN, CFI, UBE2D4, HDAC9, KIF5C, LRP8, G6PD, KCNE4, VIL1, ANKS6, SPACA1, DEFB1, AXIN2, HTATIP2, DBF4, GCKR, MCM3, MUC5AC, OR8H1, PSAT1, GAS2, SPTB, DIPK1A, HJURP, GPR32, IL17A, FASLG, ST8SIA2, DDC, SLCO4C1, SLC5A11, NQO2, METAP2, ZNG1A, MRO, NEDD4, ABHD4, TRIM29, ESR2, GPT2, UBXN10, TNFSF15, XYLB, STATH, JAKMIP3, SPP1, IL3RA, ATP5MC3, TREX1, SMC5, ARHGAP8, TXNRD1, FAT3, F5, SF1, SLF2, MC2R, ZIM2, SUV39H2, WNT11, DGKG, SPART, CCL17, TXNRD3, TPD52L1, F2RL2, SLC47A1, TM4SF20, TMEM18, CKAP4, STAT4, UGT1A6, SLC6A6, ME1, TERT, C11orf52, NUPR1, AKR1B1, HLA-DQB1, ZNF649, NDUFC2, SPDYE3, GRPR, SRXN1, LILRA5, GOT1L1, CPLX2, PANX2, KIAA0319, HLA-DOB, SLC15A1, OR10H3, ESCO2, ZNF430, EFCAB11, MAFG, RRM2, TM9SF3, GNE, POM121L12, PCSK6, ACVRL1, GGA2, HAO1, CPXCR1, HPN, GSR, PA2G4, SDS, KIAA0232, UBE2N, FGF7, TNIP3, TPPP3, CCND3, PGD, UGT1A3, ZNF367, TFRC, LRPPRC, CAMK1G, AMBP, TRIML2, SPPL2B, CD101, HMOX1, HPDL, RESP18, SULT1E1, NAP1L1, ETNPPL, SLC2A9, PCK2, PALLD, DDX43, NRCAM, OR6K2, HRK, UBE2D1, REPS2, GPC1, ZNF429, ZNF714, CAMK1, AKR1C1, GPCPD1, VSIG1, RET, PTPMT1, SPN, TMEM174, LEP, NFE2L2, IQGAP2, SERPINA12, ZNG1F, SMPX, FLT1, LOXL3, NCF2, HECW1, UCHL1, ITGB8, OR56B1, KIAA0040, PFN2, TSKU, HGD, CNTNAP5, CAMKK1, LEF1, UNKL, WDHD1, SLC1A4, MTBP, MOG, DPPA2, CDH12, CBR3, RABL3, CSTA, IL10, MELTF, TSPAN7, CYCS, SLCO2B1, CBS, ADRA1A, CFAP97, METTL3, RTKN2, ACOT11, EIF1AX, ARHGAP28, C1S, PTPRD, TDO2, GPX2, RHBDL3, PDE6B, NLN, SRGN, CPN1, KRTAP4-1, TECRL, PPIA, TYR, GCLC, ZNF486, IL18R1, WDR87, UGDH, SMG6, TF, PCSK9, MRAP2, PNPLA4, EFCAB14, TP73, HLA-DOA, RHOXF2, SIAE, PARL, SHISA2, NKPD1, ADH6, AKR1C3, LANCL3, SCGB1D1, ABCC2, CHAC1, MPP3, RPL22L1, LCN2, B4GALNT1, PIP, AKR1C4, CYP4F11, FGG, MAP2, KCNQ2, CALCA, SLC2A4, VPREB1, ZSWIM6, NQO1, P2RY6, FNDC9, ELAVL1, CYP4F8, NR0B1, FTH1, GAS7, PTDSS2, GLP2R, NRG4, GSTA5, TALDO1, UGT1A4, GCNT3, EPHX1, NUMBL, NUTF2, UGT1A1, IDH1, ELAPOR1, NR1I2, DBF4B, MED29, ECPAS, RFX4, PPAT, MDFIC, C1orf21, OSGIN1, IDE, PTGR1, RNF212, SCARA3, HYAL4, VTN, ASF1A, MCM10, ENTPD6, ZNF326, CBR1, CCDC138, USP6, BCAS1, CHRDL2, SLC48A1, NT5DC1, MACC1, GRM5, KIT, POU3F3, OSTF1, MPPED2, FAM167B, NAV2, FTHL17, REEP1, HVCN1, TMEM237, KPNA5, PATJ, PIR, MTHFD2, ATPAF1, AIFM2, BCL2L11, ZNF143, RDM1, UGT1A10, PPFIA2, ACKR3, TET1, CIB4, SFTPA1, AKR1B10, NEIL3, PHLDB1, PDZK1, PLXND1, FUT1, L1CAM, EIF2S2, VEGFD, PRSS38, ALDH3A2, HRG, PRG4, ECM2, SREBF1, NSD2, SYK, UGT1A8, TMEM64, SHMT1, JDP2, CEACAM7, TEX19, STYK1, SCUBE1, CYP8B1, SEMA3G, ALDH7A1, L3HYPDH, ASIP, ASNS, FGL1, DNAH8

Column: mmc1.xlsx-Table_B-NRF2_BPM
Caption: Supplementary S1
Genes (25): DBF4B, HPDL, BCAN, ADAMTS12, LEP, ABCC2, SFN, WDHD1, FECH, OSGIN1, MCM10, ZNF135, EMP2, REPS2, PA2G4, PTDSS2, WNT11, ZNF649, PARL, PCSK9, FERMT1, ORC1, ST8SIA2, TRIM29, FAT3

Column: mmc1.xlsx-Table_B-NRF2_GPM
Caption: Supplementary S1
Genes (26): P2RY6, TNFRSF11B, PALLD, C1orf21, RABL3, STYK1, GPR174, FNDC9, SPN, MRAP2, STAT4, ZC3H12D, IL10, UBXN10, FGF7, TLR4, SRGN, FASLG, ASF1A, OSCAR, NUPR1, ELAPOR1, KIAA0040, TNIP3, IL18R1, TPD52L1

Column: mmc1.xlsx-Table_B-NRF2_combined
Caption: Supplementary S1
Genes (51): ABCC2, GPR174, FERMT1, PARL, NUPR1, PA2G4, WNT11, PCSK9, STAT4, TPD52L1, LEP, RABL3, C1orf21, EMP2, FAT3, FNDC9, KIAA0040, ZC3H12D, UBXN10, SRGN, FECH, TLR4, FGF7, DBF4B, WDHD1, ASF1A, ORC1, IL10, TNIP3, IL18R1, ELAPOR1, REPS2, PALLD, OSCAR, MCM10, HPDL, STYK1, MRAP2, FASLG, BCAN, PTDSS2, SFN, TRIM29, TNFRSF11B, ZNF649, ZNF135, OSGIN1, SPN, ST8SIA2, ADAMTS12, P2RY6

Column: mmc1.xlsx-Table_B-P53
Caption: Supplementary S1
Genes (199): DNTTIP2, TGFA, XPC, RAB40C, TM4SF1, TPRKB, IER3, INHBB, PCNA, NUDT15, FOXO3, ADA, TGFB1, ZBTB16, LDHB, ALOX15B, S100A4, WRAP73, SLC19A2, SERPINB5, TSPYL2, BAK1, RRAD, AEN, NDRG1, HINT1, ERCC5, NINJ1, MXD1, RACK1, SPHK1, RALGDS, HRAS, TSC22D1, ZNF365, RXRA, PLK2, CDK5R1, CCNK, TPD52L1, GPX2, PITPNC1, TRAFD1, WWP1, H1-2, TNNI1, PTPN14, RPS27L, POLH, TXNIP, PLXNB2, PERP, PDGFA, PRMT2, DCXR, RHBDF2, PROCR, SLC3A2, APP, SFN, TAP1, COQ8A, FAM162A, CCP110, AK1, ACVR1B, SLC7A11, BAIAP2, GM2A, CGRRF1, FOS, MDM2, CTSF, CDKN2AIP, GADD45A, IRAG2, NHLH2, CD81, VAMP8, PIDD1, RPS12, RNF19B, OSGIN1, HBEGF, PTPRE, GLS2, MXD4, DDB2, CCND2, SDC1, CDKN1A, ST14, TRIAP1, NOL8, IER5, FDXR, TCN2, FAS, DRAM1, TM7SF3, TAX1BP3, ZFP36L1, HSPA4L, CLCA2, FUCA1, DGKA, SAT1, CCND3, PLK3, BLCAP, DDIT3, RPL18, KRT17, SLC35D1, STOM, HDAC3, NOTCH1, CDKN2B, SEC61A1, ATF3, MAPKAPK3, TP53, RAD51C, TRAF4, CTSD, FBXW7, POM121, MKNK2, CCNG1, RGS16, SESN1, JAG2, ANKRA2, DDIT4, RAP2B, KLF4, PHLDA3, DEF6, VWA5A, PPM1D, TP63, H2AJ, RETSAT, SERTAD3, CD82, UPP1, CASP1, RB1, RAD9A, SOCS1, ISCU, STEAP3, ABHD4, CYFIP2, SP1, IL1A, H2AC25, CDKN2A, LIF, PRKAB1, RPL36, KIF13B, CEBPA, EPS8L2, F2R, PPP1R15A, VDR, ELP1, TNFSF9, BTG1, KLK8, TCHH, CDH13, IFI30, TOB1, CSRNP2, PMM1, BMP2, RRP8, EPHA2, BTG2, IP6K2, EI24, APAF1, FGF13, HMOX1, ITGB4, RCHY1, EPHX1, JUN, IRAK1, ABCC5, HEXIM1, ABAT, S100A10, ZMAT3, TRIB3, NUPR1, BAX

Column: mmc1.xlsx-Table_B-P53_BPM
Caption: Supplementary S1
Genes (16): ZMAT3, EPHA2, AK1, BAK1, HRAS, PPM1D, RRAD, CDH13, RRP8, JAG2, SFN, SLC3A2, AEN, OSGIN1, RETSAT, SERPINB5

Column: mmc1.xlsx-Table_B-P53_GPM
Caption: Supplementary S1
Genes (17): PDGFA, F2R, TRAFD1, IRAG2, FGF13, NOL8, FAS, TAP1, NUPR1, PTPRE, PRMT2, TPD52L1, DRAM1, LIF, VWA5A, NDRG1, ALOX15B

Column: mmc1.xlsx-Table_B-P53_combined
Caption: Supplementary S1
Genes (33): ZMAT3, IRAG2, AEN, PPM1D, OSGIN1, FGF13, F2R, EPHA2, BAK1, PDGFA, SLC3A2, RRP8, PTPRE, RETSAT, VWA5A, RRAD, TAP1, SFN, NUPR1, ALOX15B, NDRG1, TPD52L1, NOL8, SERPINB5, PRMT2, DRAM1, HRAS, FAS, TRAFD1, LIF, AK1, JAG2, CDH13

Column: mmc1.xlsx-Table_B-PI3K_AKT
Caption: Supplementary S1
Genes (105): HRAS, CXCR4, MKNK2, LCK, ARF1, FGF17, MAPKAP1, E2F1, MAPK8, RIT1, MAP3K7, GNA14, PLA2G12A, DUSP3, TRIB3, STAT2, AKT1S1, GRB2, PPP1CA, TSC2, DAPP1, RALB, TIAM1, PLCB1, CSNK2B, MAP2K3, THEM4, SLC2A1, CAB39, HSP90B1, PRKAR2A, SFN, RAC1, PITX2, UBE2N, MAPK1, PFN1, ADCY2, MAPK9, PPP2R1B, GSK3B, ARPC3, MAPK10, EGFR, PIKFYVE, PIK3R3, ITPR2, TRAF2, PTEN, IRAK4, RAF1, GNGT1, CDK4, PAK4, ATF1, PIN1, CFL1, PTPN11, NCK1, CDK1, MYD88, VAV3, ECSIT, YWHAB, PDK1, SLA, FASLG, UBE2D3, TNFRSF1A, IL2RG, SMAD2, CDKN1B, ARHGDIA, CDK2, MAP2K6, CAMK4, IL4, PRKCB, RIPK1, MKNK1, NGF, CAB39L, TBK1, RPTOR, DDIT3, CALR, PRKAA2, RPS6KA1, NOD1, FGF22, RPS6KA3, AKT1, PRKAG1, SQSTM1, NFKBIB, ACTR3, PLCG1, CDKN1A, FGF6, EIF4E, AP2M1, ACACA, GRK2, ACTR2, CLTC

Column: mmc1.xlsx-Table_B-PI3K-AKT_BPM
Caption: Supplementary S1
Genes (7): NGF, PITX2, SFN, EGFR, ARHGDIA, PAK4, HRAS

Column: mmc1.xlsx-Table_B-PI3K-AKT_GPM
Caption: Supplementary S1
Genes (11): ACTR3, NCK1, CAMK4, LCK, HSP90B1, VAV3, SLA, FASLG, FGF22, DAPP1, CDKN1B

Column: mmc1.xlsx-Table_B-PI3K-AKT_combined
Caption: Supplementary S1
Genes (18): DAPP1, LCK, FGF22, PAK4, HRAS, NGF, FASLG, PITX2, CDKN1B, SFN, EGFR, ACTR3, HSP90B1, ARHGDIA, VAV3, CAMK4, NCK1, SLA

Column: mmc1.xlsx-Table_B-RAS
Caption: Supplementary S1
Genes (23): ELK1, CASP9, AKT1, RAC1, MAP2K1, NFKB1, HRAS, PIK3CA, MAPK3, FOXO4, RALA, BAD, RELA, BCL2L1, RALBP1, PLD1, CDC42, RALGDS, PIK3CG, RHOA, PIK3R1, RAF1, CHUK

Column: mmc1.xlsx-Table_B-TGF_BETA
Caption: Supplementary S1
Genes (85): EP300, TGFBR1, ZFYVE16, TFDP1, FST, CREBBP, INHBB, COMP, THBS4, SKP1, NODAL, TGFBR2, INHBE, SMAD3, TGFB2, SMURF2, SMURF1, ROCK2, BMPR2, ID3, BMP5, ID4, IFNG, THBS3, MAPK3, BMP7, INHBA, GDF6, LEFTY2, TGFB1, THBS2, NOG, ID2, E2F5, MYC, SMAD4, CHRD, BMP8A, ZFYVE9, BMP2, BMP4, THBS1, PPP2CA, ACVR2A, RBL1, PPP2CB, E2F4, ACVR1, RHOA, TGFB3, RBX1, SMAD5, BMP6, SMAD2, SP1, CUL1, SMAD7, BMP8B, ID1, SMAD6, AMHR2, SMAD1, PPP2R1A, MAPK1, PPP2R1B, GDF7, BMPR1A, LTBP1, TNF, ACVR2B, SMAD9, INHBC, BMPR1B, ACVRL1, DCN, AMH, CDKN2B, RPS6KB1, GDF5, PITX2, ROCK1, LEFTY1, RPS6KB2, ACVR1C, RBL2

Column: mmc1.xlsx-Table_B-WNT
Caption: Supplementary S1
Genes (149): PLCB1, CSNK1A1L, PRKACG, TCF7L1, PPP3R1, WNT6, MAPK10, WNT8B, CTBP1, CSNK2A2, WNT1, TP53, SOX17, VANGL1, FZD7, NFAT5, DAAM2, ROCK1, VANGL2, BTRC, EP300, PRKACB, CHP2, CTBP2, SMAD3, MAPK8, LRP5, WNT11, CAMK2D, WNT2, PPP2CA, PPP2R1B, PRKX, ROCK2, WNT2B, DAAM1, FOSL1, SMAD4, AXIN2, SFRP4, MYC, CCND1, PPP2R5A, WNT5B, CTNNB1, SIAH1, CSNK2A1, WNT3A, WNT10A, TBL1XR1, PRKCA, FZD10, PPP2R5B, PLCB3, FZD1, CSNK1E, APC, CCND3, TBL1X, PPP3CB, JUN, RHOA, WNT16, CAMK2G, FZD4, PPP2CB, WNT10B, GSK3B, PLCB2, CAMK2B, NLK, LEF1, DVL1, CSNK1A1, CHD8, RAC3, DKK1, PPP3CA, CXXC4, PSEN1, PPP3CC, MAPK9, FZD2, WNT5A, WIF1, WNT7A, FZD3, PPP2R5E, PORCN, TCF7, WNT7B, PRKACA, CER1, TBL1Y, CSNK2B, FZD9, NFATC4, WNT9B, PPP2R5D, PRKCG, WNT9A, SFRP2, PPP2R5C, PPP2R1A, PRICKLE1, SFRP1, MMP7, CACYBP, DKK4, FZD5, FRAT2, NKD2, CAMK2A, AXIN1, DKK2, SENP2, MAP3K7, NFATC2, RAC1, CREBBP, WNT3, NKD1, RBX1, NFATC1, LRP6, CUL1, PLCB4, PRKCB, SMAD2, NFATC3, RAC2, TCF7L2, PPARD, WNT4, FBXW11, APC2, FZD6, RUVBL1, FRAT1, CCND2, WNT8A, DVL3, SKP1, DVL2, FZD8, PRICKLE2, SFRP5, PPP3R2, CTNNBIP1

Column: mmc1.xlsx-Table_B-WNT_BPM
Caption: Supplementary S1
Genes (9): FOSL1, CSNK1E, FZD10, AXIN1, RAC3, VANGL1, WNT11, WNT9B, DKK1

Column: mmc1.xlsx-Table_B-WNT_GPM
Caption: Supplementary S1
Genes (7): FZD6, NFAT5, WNT1, SFRP1, TBL1XR1, PRKACB, PRICKLE2

Column: mmc1.xlsx-Table_B-WNT_combined
Caption: Supplementary S1
Genes (16): WNT9B, FZD10, WNT11, WNT1, CSNK1E, NFAT5, PRICKLE2, DKK1, AXIN1, RAC3, FOSL1, PRKACB, TBL1XR1, SFRP1, FZD6, VANGL1

Column: mmc1.xlsx-Table_E-rfSRC_based_selected_genes
Caption: Supplementary S1
Genes (47): G6PC3, DES, PHACTR4, KRT13, VDAC3, ANKRD13B, LHB, TMEM117, CDC42EP1, CHSY3, ZNF772, DCTN5, KRT27, HSD11B2, SRD5A3, EIF4ENIF1, SHPK, GTF3C2, ZMAT3, MSI2, SEPTIN9, CSNK1E, CBLN2, STK32C, FHOD3, OLFML2A, GRK6, GNL3L, BOK, GLE1, SERPINB13, TSPAN9, CRNN, LRRC4B, COL25A1, POLR2A, KDM2B, LTK, ATF7, OMG, FUT2, LRP4, KRT4, NCCRP1, MMS19, PDE3A, SPRR3

Column: mmc1.xlsx-Table_E-Unnamed_1
Caption: Supplementary S1
Genes (52): CLMN, TMEM106B, ATG3, C1RL, SLC25A12, THYN1, HMCN1, ARID5A, FAM177A1, ELAPOR1, MAN2B1, CIAO2A, IFITM3, SAP30, PIK3R6, TMEM267, FZD6, ODF2L, SEMA4D, PPCS, KLF9, FAM20A, PPP2R2B, SLC2A10, PYCR2, GALNT7, MRPS6, TCEA1, POLR2K, SRPRA, NAA20, GOLGA7, YPEL5, CCR6, MYADML2, ABCA5, BCAS4, SERPING1, CSGALNACT1, SP140L, SGCB, FCGR2C, HAPLN3, CDK14, GSAP, SLC16A8, CPVL, ERO1B, PRICKLE2, ECEL1, AKAP9, YAE1

Column: mmc1.xlsx-Table_E-Unnamed_2
Caption: Supplementary S1
Genes (119): THYN1, MTSS1, ARRB2, VANGL1, RBM43, SPRR3, PHACTR4, GTF3C2, MRPS6, EN2, SORL1, ADA2, ZNF649, TSPAN9, ABCC2, MAGI3, LHB, KIRREL1, DDX41, ATP5F1E, CBLN2, GRK6, SLC2A10, PSME1, PLIN1, UBE2O, VAMP7, LRRC8C, COG8, NXT2, TSPAN18, UNC45A, SLC67A2, PDE3A, GSAP, KHDRBS3, MACF1, FLVCR1, SRD5A3, HRAS, NDRG1, OLFML2A, MMS19, MPZL3, CTNS, SNTA1, MYO10, FAM161A, CAMK4, SLC25A53, ZNF772, NACC1, PIK3R6, PITX1, PGCKA1, IGFBP2, EPHX3, CDK14, KLHL36, CPVL, HADHA, NBN, SHPK, PIK3R2, ACRBP, MLLT3, PLLP, OMG, SCCPDH, WSCD1, USB1, POLR2A, TRIM14, SNF8, IGFBP4, KLHL20, LYPD1, CRNN, GLDN, KLHDC2, CALCOCO2, GCC2, KRCC1, ALK, ARMC1, SAP30, DES, DEPDC5, CSNK1E, DZIP3, CA14, GABRA5, GFRA2, ZNF710, ZNF71, FCGR2C, PSMA2, TMEM184B, ZNF75A, TBC1D8, PDK3, PILRA, CHSY3, ZKSCAN2, NUP188, ZMAT3, ODF2L, LRRIQ3, RBM20, ATF7, CRYBG2, GGT6, HBB, OMA1, TRIM69, RETSAT, SKP2, BARD1, FUT2
